Paper: PMC10259094
Source: Rummagene, which extracts columns of genes from supplementary tables. Genes are given as human symbols even where the study used another organism, and not in the table's order.

Column: v1.xml-Table_1-DEAD_DEAH_RNA_helicases
Genes (6): DDX41, DDX5, DDX56, DHX15, SF1, SRSF1
